Gene lists read by software from the paper's tables and supplementary files (Rummagene). Names were converted to human gene symbols, whatever the organism studied; row order is not kept.

Genes (31): IRAK4, SMARCD1, HPX, SH3RF3, KIAA1328, BCORL1, TMCC2, AP5Z1, RIDA, CAPN13, ABCC1, TMEM178B, ZDHHC17, BTBD10, SLC1A7, LZTS2, TMEM192, KRT40, FOXO4, PDIK1L, AMMECR1, LRP4, SMG5, PGM5, GKAP1, DPY19L3, MUC13, RSAD1, TRIM72, GPRASP3, PPP1R1A
Column: 41392_2023_1511_MOESM2_ESM.xlsx-E6b_Regulatory_unit_top_genes-Unnamed_1497
Caption: to various clusters using well-established sets of marker genes (Fig. 3c and Supplementary Data **1**)  Supplementary Data 1

Genes (32): VAV3, ACSS3, ZNF391, AASS, HOXB6, EPHB3, ZNF311, NEDD8-MDP1, ANKK1, ZNF738, GPATCH11, TRANK1, C1RL, ABCC1, MYO18A, BCL11A, PCP4L1, ZNF366, GPHN, TMEM134, CARD14, AKR1C8, SLC38A12, ZNF579, NPAP1, FGFR4, ALOX15B, ZNF462, RAG1, TP53, VEGFC, CDC42SE1
Column: 41392_2023_1511_MOESM2_ESM.xlsx-E6b_Regulatory_unit_top_genes-Unnamed_1498
Caption: to various clusters using well-established sets of marker genes (Fig. 3c and Supplementary Data **1**)  Supplementary Data 1

Genes (43): NTS, SLC33A2, SLC4A7, KLRB1, CYBRD1, ZNF550, TST, NKG7, LMBR1, STK17B, KLRC1, RPAP1, RAPGEF4, CNR1, PRIM2, RASGRP1, NDUFAF5, SRRM3, C1QTNF3, TNFSF15, SOWAHD, KCNJ2, CHST4, C19orf47, SH2D1A, HEATR3, ARFRP1, ZNF84, AP3M2, OBSCN, C9orf152, TNK1, UPK1B, ZNF662, IQSEC3, TBC1D10A, ESCO2, ACSM3, DHX58, MYBL1, SPATA12, LANCL2, FRZB
Column: 41392_2023_1511_MOESM2_ESM.xlsx-E6b_Regulatory_unit_top_genes-Unnamed_1499
Caption: to various clusters using well-established sets of marker genes (Fig. 3c and Supplementary Data **1**)  Supplementary Data 1

Genes (36): PLCXD2, SCGB2A1, MCOLN3, ALKBH1, CXCL1, SAFB, KCTD15, PLAT, NTS, ARHGEF40, CBR1, ELMO3, ORC3, CLU, ATP8A1, NKPD1, ZNF35, SLC9C1, PPP1R13B, TIPE3, MMP3, CABYR, RHEBL1, HMGCR, CLDN11, SLC9A2, PRDM5, ENO1, UPB1, TGFB3, C2CD5, AKR1B1, COL16A1, UBASH3A, GIN1, C9orf43
Column: 41392_2023_1511_MOESM2_ESM.xlsx-E6b_Regulatory_unit_top_genes-Unnamed_1500
Caption: to various clusters using well-established sets of marker genes (Fig. 3c and Supplementary Data **1**)  Supplementary Data 1

Genes (34): FOXI1, ZFY, ITGAM, PDGFRL, WASHC4, RIGI, CYB561D2, TTC34, MFAP3L, TTLL1, ZNF581, CHRNA3, NOD2, NAA16, MAP4K5, RGL3, CCDC40, APOBEC4, WDR5, KCNA3, C2CD4D, DNASE1L3, KHK, DHX35, AP4S1, SPECC1L, GLT1D1, EHBP1L1, HSPB3, WDR37, GPLD1, OAS1, SESN3, KCTD10
Column: 41392_2023_1511_MOESM2_ESM.xlsx-E6b_Regulatory_unit_top_genes-Unnamed_1501
Caption: to various clusters using well-established sets of marker genes (Fig. 3c and Supplementary Data **1**)  Supplementary Data 1

Genes (45): SMIM13, TMEM201, ARHGEF10L, SLC43A2, FEM1C, HNRNPUL2, IRAK1, TGM1, UBE2M, ACP2, DENND4B, AGAP3, BLTP2, FXR2, PLEKHM2, ZDHHC19, PDXK, NLK, MAN2C1, CAPN15, GINS3, DENND4C, LTB4R, ALPK3, MFSD12, MAN2B2, CTSD, SPINK6, PLEKHB2, PARP12, GPAT4, RECQL5, S100A2, SURF4, CLCN7, PPP1R14B, SLC27A4, DDX21, KIAA2013, PPFIBP2, BRI3BP, LRFN4, CTSB, TMEM200B, NCLN
Column: 41392_2023_1511_MOESM2_ESM.xlsx-E6b_Regulatory_unit_top_genes-Unnamed_1502
Caption: to various clusters using well-established sets of marker genes (Fig. 3c and Supplementary Data **1**)  Supplementary Data 1

Genes (41): ZNF507, ABCD2, ZNF35, ZNF43, RHOJ, POMGNT1, RNASEK, ANOS1, IL18BP, GP5, PTPN4, ZNF445, AHNAK2, ENOSF1, AP5S1, MTF2, SPDL1, CSMD3, ACAN, ZNF669, PHF2, TVP23C, LIMS2, SAMD5, ZNF90, SMARCAD1, CD163L1, RIF1, SLC9A7, FAM13C, SULT1E1, C8orf58, FAM181A, PJA2, PHF6, PLCD1, H2AC20, VLDLR, TNFAIP6, SART3, PTPRZ1
Column: 41392_2023_1511_MOESM2_ESM.xlsx-E6b_Regulatory_unit_top_genes-Unnamed_1503
Caption: to various clusters using well-established sets of marker genes (Fig. 3c and Supplementary Data **1**)  Supplementary Data 1

Genes (35): GTF2E1, ITGA5, SMNDC1, SRARP, CYSLTR1, SLC35G5, ELMOD2, ATOSB, SIAH3, LDB1, GTF3C4, ANTXR1, CCNA1, ELN, CEP19, CCDC34, MOCS1, ZPR1, CALML3, ZNF860, ZNF225, H2AC17, ZNHIT6, MTMR11, TMEM191C, SMPD4, TMEM43, RASSF3, MKX, VMA12, TPO, TMEM175, CLK2, HIPK2, KSR1
Column: 41392_2023_1511_MOESM2_ESM.xlsx-E6b_Regulatory_unit_top_genes-Unnamed_1504
Caption: to various clusters using well-established sets of marker genes (Fig. 3c and Supplementary Data **1**)  Supplementary Data 1

Genes (40): POC1A, RGS5, ADRA2A, POLR3D, SLC22A16, ELN, NCAM1, NUP85, ITGA7, SERPINA6, MAP7D3, SCARA5, ZNF181, EID2B, GRIA1, SIGLEC1, TYW2, PDLIM7, HS6ST2, KRT23, ZBTB10, HOXA9, SACK1D, CCDC171, DHODH, ARRB1, FBXL20, CCN5, INTS6L, IDH2, ZC3HC1, PRKD1, MYH10, FIBIN, JPH1, RNF180, SLC25A4, INAFM2, ZNF479, TFCP2
Column: 41392_2023_1511_MOESM2_ESM.xlsx-E6b_Regulatory_unit_top_genes-Unnamed_1505
Caption: to various clusters using well-established sets of marker genes (Fig. 3c and Supplementary Data **1**)  Supplementary Data 1

Genes (41): POMT2, SESN1, ZBTB4, NAT14, RRAD, LRRC23, MAPK8IP1, DENND2B, PARD3B, TRMT10A, CFAP90, CCDC60, HHATL, C11orf16, CRY2, CDON, DYNLT1, C10orf67, SLC71A1, MAPRE3, RNF32, TRMT1L, AP2B1, NEK4, PFN2, CFAP95, NOS3, ZBTB48, CBY1, PROM1, HSBP1, ZNF264, LRRC10B, HSD17B13, CCDC28A, IFT52, CFAP126, MYCBP, TTC5, PKIG, BASP1
Column: 41392_2023_1511_MOESM2_ESM.xlsx-E6b_Regulatory_unit_top_genes-Unnamed_1506
Caption: to various clusters using well-established sets of marker genes (Fig. 3c and Supplementary Data **1**)  Supplementary Data 1

Genes (42): CMKLR1, CKMT2, ZNF280D, USP9Y, FCGBP, S100A2, NUDCD1, ZSWIM6, ASB4, PLG, ZSCAN30, SLITRK5, IL19, CBS, NEB, HAAO, ERG, E2F3, SOX4, DDX28, SATB2, FAM131C, TIPIN, FAM13C, SOX21, NGFR, PPM1M, ZNF783, MS4A2, ZNF585B, HCN2, SHROOM2, HNF4G, MAP2K4, LPAR1, FITM1, FAM177B, VPS37D, SERPINI1, NPR1, PELI2, H2BC11
Column: 41392_2023_1511_MOESM2_ESM.xlsx-E6b_Regulatory_unit_top_genes-Unnamed_1507
Caption: to various clusters using well-established sets of marker genes (Fig. 3c and Supplementary Data **1**)  Supplementary Data 1

Genes (40): KDM5D, PTPN6, COL3A1, CAMTA2, RNF20, DCUN1D2, POLR3A, CLHC1, CLEC1A, PPWD1, RBM38, TBXA2R, PEX19, IGIP, POP4, GTF2IRD2, GPR68, EEF2KMT, KANSL3, RANBP10, IL7, ATXN2L, LARS2, PCED1A, VWA5A, PCSK4, DDX20, ZDHHC9, ZFP57, KHDC1L, RBP7, WNT5B, CRELD1, ADAM12, GNL2, CCNE2, PECR, DPH7, ANKRD18A, AKR1C2
Column: 41392_2023_1511_MOESM2_ESM.xlsx-E6b_Regulatory_unit_top_genes-Unnamed_1508
Caption: to various clusters using well-established sets of marker genes (Fig. 3c and Supplementary Data **1**)  Supplementary Data 1

Genes (44): SLC40A1, BKGD, NCKIPSD, PPP2R2D, SLC6A9, PTGER3, UTP20, ZNF669, CREBRF, MOGS, ZBTB26, GPR137, TRIM31, SLC16A4, E2F8, NDRG1, ZNF300, FCHO2, TOB2, SRPRB, CALCA, TAC3, ZNF528, DLG2, MFNG, CAMK4, TRPV3, CYB561D2, INKA1, ADAMTSL4, TIRAP, ELP1, PRR14L, PPP6R1, RPUSD2, DCTN5, FGD1, PREB, CARF, PDIK1L, PER3, TAF2, CX3CL1, CXCL10
Column: 41392_2023_1511_MOESM2_ESM.xlsx-E6b_Regulatory_unit_top_genes-Unnamed_1509
Caption: to various clusters using well-established sets of marker genes (Fig. 3c and Supplementary Data **1**)  Supplementary Data 1

Genes (42): ZFAND4, PTCH1, ENO2, ABCA8, CFH, TRPM7, WDHD1, CWH43, DPT, EDNRA, C1R, PI16, COL6A1, FZD6, SOSTDC1, ETV5, MXRA8, CHI3L2, PODN, COL5A1, QRSL1, COL18A1, FCF1, IQCH, CERCAM, NR2F1, MRC2, PTH2R, CXCL14, BMP4, L3MBTL1, DBT, MYOC, C1S, F13A1, TUB, OLFML2B, MT3, XG, OSR2, CEP95, PTGDS
Column: 41392_2023_1511_MOESM2_ESM.xlsx-E6b_Regulatory_unit_top_genes-Unnamed_1510
Caption: to various clusters using well-established sets of marker genes (Fig. 3c and Supplementary Data **1**)  Supplementary Data 1

Genes (37): DECR2, DUSP16, GPR171, ZNF678, PRKAG2, UCHL5, CYFIP2, NR2C1, VPS54, TRPV4, TCF4, SLC25A2, PEX26, PI16, NAA25, E2F2, ZNF613, HINT3, RALGPS1, H4C3, FAM167B, MAN2A1, ATP6V0D2, NRSN2, CALCOCO2, ASB1, ZNF248, DDHD2, GHR, ETFBKMT, PPP1R13B, NOXO1, SIDT1, PARP10, SEMA3F, ARHGEF6, FGD4
Column: 41392_2023_1511_MOESM2_ESM.xlsx-E6b_Regulatory_unit_top_genes-Unnamed_1511
Caption: to various clusters using well-established sets of marker genes (Fig. 3c and Supplementary Data **1**)  Supplementary Data 1

Genes (42): PTPRT, ZNF680, GNLY, CD180, NDNF, CFAP184, CTSH, PRCD, GUCY1A1, AOAH, PPP1R3F, CAVIN3, ZNF141, CDHR4, ZFHX4, NOVA2, XPC, LGALS2, BIN2, ANGPT1, ZNF732, ESCO2, UBTD2, RGMA, MYO15B, MTHFD2, ZNF440, SULF2, POTEJ, CLEC10A, ITGB2, ZNF595, RPS6KA1, RASA3, ZNF793, PCYT1B, TMEM176B, LRRC36, MYH11, UTP14A, CWH43, DEFB124
Column: 41392_2023_1511_MOESM2_ESM.xlsx-E6b_Regulatory_unit_top_genes-Unnamed_1512
Caption: to various clusters using well-established sets of marker genes (Fig. 3c and Supplementary Data **1**)  Supplementary Data 1

Genes (39): CLCC1, ZNF566, OXT, RTKN, CNTROB, CCDC142, TNRC18, OXTR, HSPA1L, SMARCAL1, SART3, ZNF705G, NXT2, TRAPPC8, SYDE2, KLRD1, CTPS1, AKAP17A, ODF1, STX18, ATXN3, KMT5A, SNORC, RABEP2, SERPINB9, NCAPD2, OGG1, FBXL13, THAP11, SLC29A1, HEPH, DBF4B, PRDM2, NPEPL1, ARB2A, ZNF182, NR4A1, NAA35, CPNE7
Column: 41392_2023_1511_MOESM2_ESM.xlsx-E6b_Regulatory_unit_top_genes-Unnamed_1513
Caption: to various clusters using well-established sets of marker genes (Fig. 3c and Supplementary Data **1**)  Supplementary Data 1

Genes (38): AP5B1, ATG16L1, MFN1, TBC1D32, PRKN, TMEM171, PTGER2, ZNF417, AEBP2, TM2D2, CBR1, TTC1, ZNF205, TXN, IGIP, ZNF763, LIPE, RELL2, HLA-G, SLC22A16, MYF6, ARID3A, GRAMD2A, KLHDC8A, DNAJB4, GULP1, SCGB2A1, CRYBG3, ZNF408, SLC36A4, PDK1, DCP1B, SIAH1, GP9, CCDC80, HARBI1, LTN1, KYAT3
Column: 41392_2023_1511_MOESM2_ESM.xlsx-E6b_Regulatory_unit_top_genes-Unnamed_1514
Caption: to various clusters using well-established sets of marker genes (Fig. 3c and Supplementary Data **1**)  Supplementary Data 1

Genes (46): SPESP1, L3MBTL4, FOLR1, PEX5, TOMM70, TPX2, PCDH7, HGS, GXYLT1, EXTL3, KCTD2, MAML3, ZNF681, ZHX3, TIMP1, FBXL3, C2orf42, TARDBP, OSR1, CYTH3, PI16, SNCG, IRAK2, ZMYND8, ATF2, IGFBP3, ACSL6, TIGIT, CPQ, KIAA2013, HSPA6, SCAF8, ZBTB49, NIPSNAP2, PHF8, FASLG, ATXN7L2, RUSC2, KRI1, TMOD1, RNF223, ARHGEF3, SMG5, NCKAP5, PPP3CB, ATG2B
Column: 41392_2023_1511_MOESM2_ESM.xlsx-E6b_Regulatory_unit_top_genes-Unnamed_1515
Caption: to various clusters using well-established sets of marker genes (Fig. 3c and Supplementary Data **1**)  Supplementary Data 1

Genes (45): ANKRD30BL, PPP1R14D, ACTN2, CNN1, RNF212, HIF3A, CD200, TPM2, HSPB3, LDHD, PPP1R16B, ASIC4, AMT, CDC45, MT1G, TRUB1, SULT2B1, FAM185A, PRKCB, MT1E, TM9SF1, MOXD1, INSR, ADGRV1, EPHX3, ACTG2, VWF, PLEKHO1, LMO3, FHL1, MYLK, PGM5, MT1M, SLC39A10, PDLIM3, HEY1, HEXIM2, TAGLN, NEGR1, DES, SLC35D4, NCAPG2, CPT1C, NEXN, MOGAT3
Column: 41392_2023_1511_MOESM2_ESM.xlsx-E6b_Regulatory_unit_top_genes-Unnamed_1516
Caption: to various clusters using well-established sets of marker genes (Fig. 3c and Supplementary Data **1**)  Supplementary Data 1

Genes (37): FAM177B, SH3BP5, TMTC1, ZNF275, MEI1, WFIKKN2, THSD1, P2RY8, SCARF1, LRCOL1, TXNDC12, ROBO4, FRY, LAMB2, CORIN, MLLT10, TACC1, FAT4, PLCXD3, FAM110D, SH2B2, HHEX, ZCCHC24, PPIAL4D, CCL14, ZNF626, ZNF366, TNFRSF17, RFLNB, SEMA6D, DLL1, SLC7A14, KCTD7, LIFR, OLFM1, CARD8, NEURL1B
Column: 41392_2023_1511_MOESM2_ESM.xlsx-E6b_Regulatory_unit_top_genes-Unnamed_1517
Caption: to various clusters using well-established sets of marker genes (Fig. 3c and Supplementary Data **1**)  Supplementary Data 1

Genes (42): PER2, SLC35B3, RUFY4, MCCC2, SLC44A1, IGFBP5, SOX21, UBFD1, CYP2F1, ZSCAN30, GK, CLCA2, HMGCS1, ZNF512, SLC4A4, TAC3, SACK1B, PDCL3, LRATD1, PKIB, TXN, UGCG, ALS2, GALNT7, KLF5, ZNF805, UPK1B, CD9, SYTL2, KLHDC4, UQCRC2, SMCHD1, KSR1, ZKSCAN8, PCCB, BIN1, SLC16A9, SCNN1G, ATP7B, LGALS9B, HECW2, MYO1B
Column: 41392_2023_1511_MOESM2_ESM.xlsx-E6b_Regulatory_unit_top_genes-Unnamed_1518
Caption: to various clusters using well-established sets of marker genes (Fig. 3c and Supplementary Data **1**)  Supplementary Data 1

Genes (39): LRRC8E, TCF7, TOE1, ATXN7L1, BORA, TTLL6, NINJ2, RPS6KA4, CRACR2A, SCT, STRIP1, AGRP, NSMAF, CXCL1, ZNF775, ATOH8, TMEM17, TCFL5, LNPK, DOK1, LILRA6, NUP58, EXT1, ZNF714, KCNK15, ANKRD46, DUSP4, ZNF670, TOP3A, CD69, LENG1, GNAL, USP30, NDST2, POLH, EVPLL, HDAC8, MUS81, TIGD1
Column: 41392_2023_1511_MOESM2_ESM.xlsx-E6b_Regulatory_unit_top_genes-Unnamed_1519
Caption: to various clusters using well-established sets of marker genes (Fig. 3c and Supplementary Data **1**)  Supplementary Data 1

Genes (46): RAD17, FLT3LG, RPS17, ALDH1A2, PRSS21, IL1RAP, SHPRH, RPAP3, ZNF568, NOM1, NICN1, SSTR5, SRGAP2, SDK2, TMPRSS2, PALM, TRIM65, SFXN4, ZNF230, FMO2, GLI3, TARS3, ARL11, EVC2, LRRC47, REXO4, THAP2, ICAM4, STK26, NEUROD2, TSLP, DHX9, FHIP1B, KCNA3, ZNF439, PABPC3, REST, FSD1, ZBED8L, CYP26A1, DHX8, POLA1, KLHL13, ZNF462, BATF2, TMEM80
Column: 41392_2023_1511_MOESM2_ESM.xlsx-E6b_Regulatory_unit_top_genes-Unnamed_1520
Caption: to various clusters using well-established sets of marker genes (Fig. 3c and Supplementary Data **1**)  Supplementary Data 1

Genes (30): PPARD, USP49, SGO1, CCNE2, DEAF1, TNNT3, GRIK2, HLTF, ZGRF1, SFT2D3, C9orf40, RPTN, POP1, TNS1, NR2C2AP, DGKB, CDON, CHI3L2, ELMO2, AEN, COPZ2, FBXO5, RTL8A, KLHL22, CMC4, EPPK1, LPAR2, GSTM3, ART3, SUV39H2
Column: 41392_2023_1511_MOESM2_ESM.xlsx-E6b_Regulatory_unit_top_genes-Unnamed_1521
Caption: to various clusters using well-established sets of marker genes (Fig. 3c and Supplementary Data **1**)  Supplementary Data 1

Genes (28): CRHR1, ZNF221, MS4A1, SLC23A2, STXBP4, SSX2IP, ENAM, GALNT13, PELI3, KHK, IL27RA, WNT4, PKD2L2, ZNF562, GPR156, COL7A1, ANKRD53, SLC13A4, SCUBE2, VASH1, SERPINE2, SLC24A4, MCM9, PADI2, TNNT2, GLS2, HPR, SNX20
Column: 41392_2023_1511_MOESM2_ESM.xlsx-E6b_Regulatory_unit_top_genes-Unnamed_1522
Caption: to various clusters using well-established sets of marker genes (Fig. 3c and Supplementary Data **1**)  Supplementary Data 1

Genes (40): GALNT11, ALG8, PTCD2, NIPAL1, AZU1, TEX46, PPP5C, PCED1A, RPRD1B, SIX4, CA11, PICK1, POLG2, ADCY4, CNGA4, ABCB9, CENPQ, HEXD, APEX2, CRY1, WDR24, TMEM64, VPS25, ZNF268, KIAA1958, SHF, RECQL5, TMCC1, GABRB3, CNNM2, ETFBKMT, PIEZO2, CD300C, PIAS4, PHC1, YEATS2, NLRP8, LPIN1, COL12A1, HEMK2
Column: 41392_2023_1511_MOESM2_ESM.xlsx-E6b_Regulatory_unit_top_genes-Unnamed_1523
Caption: to various clusters using well-established sets of marker genes (Fig. 3c and Supplementary Data **1**)  Supplementary Data 1

Genes (41): NRIP1, SLC38A2, IL19, KRT79, SCRN1, RNF224, PNPO, RAP2C, CYB561D2, HPGDS, TIRAP, MSH2, PTGS2, TMEM86A, PTPDC1, VWA8, CCL22, BOLA2B, CRIM1, AGTRAP, DCSTAMP, GPC3, TNFAIP6, ARL2BP, TMC8, IL36B, PRSS1, SOD2, PRPF39, FGD6, CSF2RA, PEA15, RAP1GDS1, CLEC4D, SLC11A2, C16orf95, METTL16, TTC36, TMEM150A, CCL15, AP4S1
Column: 41392_2023_1511_MOESM2_ESM.xlsx-E6b_Regulatory_unit_top_genes-Unnamed_1524
Caption: to various clusters using well-established sets of marker genes (Fig. 3c and Supplementary Data **1**)  Supplementary Data 1

Genes (34): MEGF8, SLC12A4, RNFT2, DCAF10, NBPF11, DTWD1, GPN1, RNF169, DIP2C, NBPF3, ZNF317, UVRAG, FBXL2, GZMB, BLCAP, ZNF550, TBC1D8B, TMEM121, ASTE1, CCDC32, PLCH2, DIAPH2, HLF, EPS8, RC3H1, PPP1R3D, PAFAH1B1, NCOA2, ITSN1, GARRE1, MMP19, PRB2, FMO1, GHRL
Column: 41392_2023_1511_MOESM2_ESM.xlsx-E6b_Regulatory_unit_top_genes-Unnamed_1525
Caption: to various clusters using well-established sets of marker genes (Fig. 3c and Supplementary Data **1**)  Supplementary Data 1

Genes (47): TMEM59, PSMD4, TBCC, ZNF852, ACTR10, BMX, NDUFS2, CTU1, CR1L, PSMA3, TSG101, JKAMP, TAF7, UBC, SLC75A1, ZSCAN21, PUF60, APEX2, EIF4A3, ANXA7, PGBD2, ROPN1B, NUDT6, CLDN7, AKR1C3, STK17A, CCT8, AKR1B10, DNAJA1, TMEM115, ALDH3A1, WFDC3, ITM2B, PRPF18, FMO3, RIBC2, SAMM50, TXNDC9, NUP37, ACTL6A, NUCB2, SUPV3L1, LGALS3, ANXA1, SNX2, POLD1, TRAPPC14
Column: 41392_2023_1511_MOESM2_ESM.xlsx-E6b_Regulatory_unit_top_genes-Unnamed_1526
Caption: to various clusters using well-established sets of marker genes (Fig. 3c and Supplementary Data **1**)  Supplementary Data 1

Genes (39): TERF2, HLF, CC2D1B, POU5F2, KCTD17, FGFR4, SEMA6A, PDE8A, EVL, BRCA1, RBMX2, MAPK12, TLE3, C19orf44, YOD1, ZNF626, FSIP1, RLN1, PIEZO2, ZFR2, SDR42E1, GATB, KCNA3, L3MBTL3, KBTBD8, KLF15, RAPGEF2, FAM111B, SFXN1, XCL1, COL18A1, LSM11, CEP76, ATP6V1E2, RBL1, G0S2, INTS2, HIRA, MT1A
Column: 41392_2023_1511_MOESM2_ESM.xlsx-E6b_Regulatory_unit_top_genes-Unnamed_1527
Caption: to various clusters using well-established sets of marker genes (Fig. 3c and Supplementary Data **1**)  Supplementary Data 1

Genes (32): USP20, ZNF837, PLOD1, COL5A1, UBALD1, RERGL, AFMID, LIPE, CCDC112, NTF3, ZKSCAN5, MTA1, SLC45A3, ZNF567, PLCD4, MMAA, TBC1D25, NOS1AP, BAALC, RPH3AL, PAQR6, KLHL27, ZSCAN22, GADD45G, ZNF677, CHADL, APBB3, ZBTB5, PARD6G, INAFM2, FCRL6, C10orf88
Column: 41392_2023_1511_MOESM2_ESM.xlsx-E6b_Regulatory_unit_top_genes-Unnamed_1528
Caption: to various clusters using well-established sets of marker genes (Fig. 3c and Supplementary Data **1**)  Supplementary Data 1

Genes (47): PTDSS2, TM9SF2, ZNF576, IPO5, PLEKHA5, DDR1, SULF1, ARID4B, RERE, MAP2K5, AMMECR1L, OBI1, PGAM5, ZNF793, ARHGAP21, MSI2, ANK3, SAYSD1, TET2, PEX11A, ZBTB44, TRIM2, PTK2, SLC4A7, TTC6, ARNT, ZNF561, CPNE2, CLSTN3, PRR12, ATRX, ACVR1B, MECOM, SYNE2, ZFP36L1, URB1, FBXO34, BPTF, FOXE1, TCF7L1, RUNDC3B, TAF2, NRL, KCTD11, SLC16A9, CX3CL1, EPAS1
Column: 41392_2023_1511_MOESM2_ESM.xlsx-E6b_Regulatory_unit_top_genes-Unnamed_1529
Caption: to various clusters using well-established sets of marker genes (Fig. 3c and Supplementary Data **1**)  Supplementary Data 1

Genes (44): ZFP64, GPT, GRM3, KLF8, MRPL58, LPIN1, PRMT3, TFB1M, COL17A1, VTCN1, PRODH, GRIN1, CRIPTO, CALML3, UPK1B, PRTG, NTS, TEX10, EBF4, CEP95, USP5, DYNLT3, PNPO, POLG2, TDRD7, SPON2, SPIN3, MANEA, TMEM187, TXN, FSD1, FBXO30, ZNF48, IGHMBP2, HNRNPU, TMEM40, SIGLEC14, TXNRD2, TMEM121B, USP3, DLEU7, WNK4, FST, GSTM3
Column: 41392_2023_1511_MOESM2_ESM.xlsx-E6b_Regulatory_unit_top_genes-Unnamed_1530
Caption: to various clusters using well-established sets of marker genes (Fig. 3c and Supplementary Data **1**)  Supplementary Data 1

Genes (30): CBX8, ZNF182, C2orf72, KLRC4, TEDC2, NFASC, LY6H, NUPR2, GPATCH1, ZKSCAN5, ZNF214, CC2D1B, IL17C, HHLA2, TTC14, TTC23, DOC2A, CYGB, GCN1, CCNJ, COX10, OR8G5, KCNK2, SFTPD, C10orf67, TBC1D19, ZNF77, EFCAB12, GPR156, ZNF3
Column: 41392_2023_1511_MOESM2_ESM.xlsx-E6b_Regulatory_unit_top_genes-Unnamed_1531
Caption: to various clusters using well-established sets of marker genes (Fig. 3c and Supplementary Data **1**)  Supplementary Data 1

Genes (32): LIPT1, COL1A1, CYP4X1, PTPN7, STX1A, SIMC1, SERTAD4, HSPB2, RERGL, PLN, RNF128, HIC2, OPA1, LRP4, PLA2G4A, SLC25A52, CCN4, PRR4, ZNF704, TTBK1, GGT5, PUSL1, CPT1B, EMX2, MSRB3, SLC14A1, RBL1, RXRG, ZNF189, L3MBTL4, RTN1, EOMES
Column: 41392_2023_1511_MOESM2_ESM.xlsx-E6b_Regulatory_unit_top_genes-Unnamed_1532
Caption: to various clusters using well-established sets of marker genes (Fig. 3c and Supplementary Data **1**)  Supplementary Data 1

Genes (47): FAM184B, CAPN14, PIP5KL1, PEX5L, KISS1, MBTD1, BCL11A, HJURP, CCDC61, GOLIM4, UNG, ARL10, MFSD2B, ETNK2, ICAM4, PHGDH, ARMCX2, ASF1B, SKAP1, PAPPA, TAF6, KRI1, NR2C2AP, NT5M, WNT4, RCL1, OLFM4, E2F2, ZNF256, SALL2, GAPT, TAF9B, RMI2, ZNF766, BNC2, DACT2, TYSND1, SPATC1L, HCAR3, ATOH8, NOG, UBD, ISOC1, GPR155, RDM1, PPIL1, NCAPG
Column: 41392_2023_1511_MOESM2_ESM.xlsx-E6b_Regulatory_unit_top_genes-Unnamed_1533
Caption: to various clusters using well-established sets of marker genes (Fig. 3c and Supplementary Data **1**)  Supplementary Data 1

Genes (35): MINDY1, OBSL1, RBM43, RO60, TTC6, EGFL6, PRB2, METTL2B, CYP2A6, ZCCHC14, SACK1B, PEDS1, PTPN9, WHR1, COG6, COL6A3, IGSF21, HPR, TRUB1, LRRC69, AKR7A3, KLHDC7B, CCDC175, YJEFN3, CLSTN3, CDNF, ATP6V0A4, LPIN2, IGSF22, CLDN9, PPP1R21, H3-5, INO80D, ZFP37, KDM6A
Column: 41392_2023_1511_MOESM2_ESM.xlsx-E6b_Regulatory_unit_top_genes-Unnamed_1534
Caption: to various clusters using well-established sets of marker genes (Fig. 3c and Supplementary Data **1**)  Supplementary Data 1

Genes (42): LRRC3, CHCT1, COL18A1, MPHOSPH6, LCMT2, CXCL1, COA7, LZTR1, MSTO1, GINS3, EIF5AL1, OLFML3, HRH1, SHOC1, TCF21, HECW1, PUS7, ZNF593, CENPP, E2F2, SEC24C, LAMB1, SFN, AHCY, DHX9, RAB38, CTSK, ANKRD22, COL14A1, HMBS, SPINK6, TBX18, ADH1B, CTPS1, LTB4R, CHCHD3, TRPC6, PHLDB3, CACTIN, ABCD1, ATP5ME, TGM1
Column: 41392_2023_1511_MOESM2_ESM.xlsx-E6b_Regulatory_unit_top_genes-Unnamed_1535
Caption: to various clusters using well-established sets of marker genes (Fig. 3c and Supplementary Data **1**)  Supplementary Data 1

Genes (41): IPO11, ADORA1, TNNC2, MORN2, SRCIN1, SS18, SLC34A2, ARSL, STX2, SLC25A42, AMN1, FAM81A, EPPK1, ERVW-1, FAM131A, PAQR7, CARS1, TMEM190, SEC14L4, RAB36, ADAMTS14, USP31, CNTNAP3B, NMUR1, NMT2, DLG4, AGBL3, CYB561A3, CD164L2, FAM111B, ZFHX2, STIMATE, CDHR3, CDRT4, BLTP3B, INHBB, ZNF768, LRRC8B, ERF, PSPH, ZBTB3
Column: 41392_2023_1511_MOESM2_ESM.xlsx-E6b_Regulatory_unit_top_genes-Unnamed_1536
Caption: to various clusters using well-established sets of marker genes (Fig. 3c and Supplementary Data **1**)  Supplementary Data 1

Genes (37): CDC42EP3, NUDT16, ALG1, INHBA, TPPP, INPP5E, CCDC106, TCEANC2, SEMA3G, RRP12, TAF1C, ABCA2, SLC20A2, ZNF584, C2CD2L, HYKK, MED26, TAF7L, TADA1, SNX18, ZNF772, TSTD2, PKN3, ZFX, HAUS7, CEP164, MS4A1, RSAD1, EXOSC5, SLC2A4RG, ZNF829, E4F1, RAI2, ZNF287, PCGF1, SARM1, SAMTOR
Column: 41392_2023_1511_MOESM2_ESM.xlsx-E6b_Regulatory_unit_top_genes-Unnamed_1537
Caption: to various clusters using well-established sets of marker genes (Fig. 3c and Supplementary Data **1**)  Supplementary Data 1

Genes (38): IPO9, SLC29A2, DMRTA2, GPHRA, SLC35B4, AGAP6, ARHGEF17, CA12, ZNF639, TNFRSF10A, MATCAP1, LMO3, SLC2A8, ZNF577, RAB24, CMTR1, TMEM132A, DLST, FMO3, OSBP, NOL3, RYR1, UNKL, PLD2, CHI3L2, PIGN, MSANTD4, LCOR, OAF, SIX2, ATP2B4, PLLP, DUSP12, APOM, NAIF1, CRYM, AP5S1, AQP3
Column: 41392_2023_1511_MOESM2_ESM.xlsx-E6b_Regulatory_unit_top_genes-Unnamed_1538
Caption: to various clusters using well-established sets of marker genes (Fig. 3c and Supplementary Data **1**)  Supplementary Data 1

Genes (35): BATF, KLC2, TEDC1, LRRC37B, ZNF70, ZBTB2, RNASEK, ZNF682, TCEANC2, ABHD15, GPT, ASB7, TMEM161B, HAUS2, CIITA, CARM1, ZNF737, ANO9, IFNG, CARD11, ITFG2, FBN1, C1QTNF7, HCAR2, FOXG1, ZBTB37, COL9A2, DYNC1LI1, SAMD1, STRC, KLKB1, TSC1, OCA2, C5orf22, VGLL3
Column: 41392_2023_1511_MOESM2_ESM.xlsx-E6b_Regulatory_unit_top_genes-Unnamed_1539
Caption: to various clusters using well-established sets of marker genes (Fig. 3c and Supplementary Data **1**)  Supplementary Data 1

Genes (33): MASTL, ATR, TBC1D32, POLG2, FOXN2, RBL1, TEAD1, ZFY, LATS2, CNKSR3, ANKRD23, SLC25A17, TRIM4, SUV39H1, ZNF485, COBL, SUFU, PDE9A, CRAMP1, TCAF1, PLD2, CDKL5, CD226, ZSCAN30, NRBP2, HIVEP2, ZNF284, WDR91, ZNF763, NGEF, PPM1D, MYSM1, TMX3
Column: 41392_2023_1511_MOESM2_ESM.xlsx-E6b_Regulatory_unit_top_genes-Unnamed_1540
Caption: to various clusters using well-established sets of marker genes (Fig. 3c and Supplementary Data **1**)  Supplementary Data 1

Genes (41): CDC20, PIH1D1, HSD17B13, THYN1, CCT6B, MGMT, RUVBL2, ST7, PIERCE2, GTF2B, RAMP1, TUBG1, KCNJ2, FARS2, TENT4B, YJU2B, SLC25A4, CEP135, CCDC34, IGFBP6, RNASEH2A, ZHX3, NUDC, UFSP1, SPRTN, FBLN1, ZNF175, RNF6, CDK7, EXOSC10, BPIFB2, CKB, PSENEN, NXPE2, PJVK, ZNF136, CCDC18, TMEM59, LKAAEAR1, TRAPPC12, PCID2
Column: 41392_2023_1511_MOESM2_ESM.xlsx-E6b_Regulatory_unit_top_genes-Unnamed_1541
Caption: to various clusters using well-established sets of marker genes (Fig. 3c and Supplementary Data **1**)  Supplementary Data 1

Genes (38): GJA9, ZNF253, REM2, NXPE3, ZNF397, LIPH, DHRS2, BIN1, TNIP1, SLC9A7, NR6A1, ZKSCAN5, CNTNAP3B, NPPC, ICE1, RAB11FIP3, PROC, ASIC1, AFF1, ZBTB49, CYP3A5, ABCB9, IFIH1, TRAF5, SLAIN1, ATP9B, ETV5, SRR, HDAC11, LYPD1, DUOX2, LIG4, JDP2, STAC2, OR52N4, SMARCD1, C1orf54, ZNF773
Column: 41392_2023_1511_MOESM2_ESM.xlsx-E6b_Regulatory_unit_top_genes-Unnamed_1542
Caption: to various clusters using well-established sets of marker genes (Fig. 3c and Supplementary Data **1**)  Supplementary Data 1

Genes (44): SH3BP4, PAOX, ADAMTS6, ACYP2, GPRIN2, POLG2, POLE, IDUA, DTX3L, HEATR6, PAQR6, ANKRD29, PDE7A, RTL8B, INO80E, HIC2, ZNF707, THOC5, IKBKB, PPP1R3B, PGAM2, CSGALNACT1, UBAP1L, CYP2U1, NFXL1, IGSF3, TCIM, MXI1, TMEM187, ACTMAP, LMNTD2, CDKN2AIP, MYSM1, TRIM21, ZNF566, HMGXB3, ACTR8, NEBL, VHL, ROM1, GATA6, ZUP1, MARK2, CDC50B
Column: 41392_2023_1511_MOESM2_ESM.xlsx-E6b_Regulatory_unit_top_genes-Unnamed_1543
Caption: to various clusters using well-established sets of marker genes (Fig. 3c and Supplementary Data **1**)  Supplementary Data 1

Genes (33): YBX3, NCAPD2, KAZALD1, ETV2, SCAMP5, ZNF691, KBTBD11, AK4, DLEU7, APBA1, RASSF8, RCBTB1, THBS1, ZSCAN9, CDH4, HR, RADX, FXYD6, TAS2R14, NOS1AP, IGFBP7, HSD17B3, MTG1, ARSL, EDN1, ROM1, INPP5B, TRAPPC9, POGLUT1, ADPRHL1, DMTN, SLC67A2, STK3
Column: 41392_2023_1511_MOESM2_ESM.xlsx-E6b_Regulatory_unit_top_genes-Unnamed_1544
Caption: to various clusters using well-established sets of marker genes (Fig. 3c and Supplementary Data **1**)  Supplementary Data 1

Genes (42): SIGLEC10, ACIN1, DLG2, BCO2, PLAG1, PDE5A, SDS, SRPX2, BLOC1S2, NGFR, NRARP, EGR2, FAF1, MAD1L1, FOSB, CDC42EP3, SLAMF7, CRX, CEACAM7, DMBX1, EXOSC4, XPO5, PRRT3, OSBPL6, ARHGAP4, TRIM55, CENPW, PAOX, BAMBI, H1-4, PRKD2, TRMT10A, TRIM74, LRGUK, SDSL, CNTN3, LY9, MROH6, EDA, DLX1, ARHGEF26, MTRFR
Column: 41392_2023_1511_MOESM2_ESM.xlsx-E6b_Regulatory_unit_top_genes-Unnamed_1545
Caption: to various clusters using well-established sets of marker genes (Fig. 3c and Supplementary Data **1**)  Supplementary Data 1

Genes (40): NOC2L, ZNF746, ZNF439, U2AF1L4, AEN, NHLRC3, CSAD, PCDH19, NAPEPLD, ZBTB1, WDR75, PIGM, ATF6B, NAT9, TMC1, KLHL26, PCLO, ELMOD3, ANKRD12, C1QTNF3, DGCR8, SREBF2, ART3, PBXIP1, SLC25A38, ILKAP, TMEM63C, PARP3, CHST12, PCGF6, EPC2, METTL1, PNISR, FAM120C, DXO, ZNF407, PANK4, IRAG2, GALNT11, PCDHB14
Column: 41392_2023_1511_MOESM2_ESM.xlsx-E6b_Regulatory_unit_top_genes-Unnamed_1546
Caption: to various clusters using well-established sets of marker genes (Fig. 3c and Supplementary Data **1**)  Supplementary Data 1

Genes (45): SDC2, HSPA1A, KRT23, ABRAXAS2, KCNJ2, PPM1M, PAX1, CD36, ETV5, C18orf21, BAX, RHEBL1, ZNF615, STRADB, FBXO41, GYG1, LILRB4, MCTP1, CST3, TNFSF14, RNASEH2C, TRPM2, P2RY6, RCAN1, CTSA, GRAMD1A, FBXL20, TUBA1C, TUFT1, EDEM2, TCEANC, GPRASP2, SLC25A51, FOSB, SUPT4H1, VKORC1, PSTPIP2, CACNA2D3, GBA1, ARID5A, ZBTB33, ZNF512, IFNGR2, SPATA12, LILRA6
Column: 41392_2023_1511_MOESM2_ESM.xlsx-E6b_Regulatory_unit_top_genes-Unnamed_1547
Caption: to various clusters using well-established sets of marker genes (Fig. 3c and Supplementary Data **1**)  Supplementary Data 1

Genes (40): TET1, ZC3H14, ARMH3, DENND2A, FZR1, TRAPPC12, PHKG2, HDIP1, TMTC4, ZNF584, RAMP1, MKX, GLRA3, H2BC15, PRR12, GPR135, CCAR2, LMAN2L, SLC48A1, ST3GAL3, CUL9, TRIM28, MTG2, EEPD1, NFATC2, FOXJ1, ANAPC1, NUDT12, TXLNA, PRPF6, RBM10, CHADL, BRF2, ZNF324, TMEM185A, QTGAL, PRLR, SMARCA4, CSMD1, MYH10
Column: 41392_2023_1511_MOESM2_ESM.xlsx-E6b_Regulatory_unit_top_genes-Unnamed_1548
Caption: to various clusters using well-established sets of marker genes (Fig. 3c and Supplementary Data **1**)  Supplementary Data 1

Genes (45): ADSL, KLHL5, SPMIP11, CD1D, CFH, ARMCX6, PIK3R6, SLC45A1, IL18BP, RANGRF, MAN2B1, CCL16, PPM1M, GPC3, ADGRE3, CDO1, PTCH1, SLC8A1, BATF3, PKIB, PRAM1, ITGB1BP2, ZNF143, CD207, G6PC1, KIN, RGS18, TLR7, ADGRD1, APOD, PLB1, ARHGAP22, CMSS1, SBSPON, CCM2L, DET1, ACTB, HIC1, C1QTNF1, SAE1, POU3F3, LGALS2, PI16, CPXM1, SLC35E2B
Column: 41392_2023_1511_MOESM2_ESM.xlsx-E6b_Regulatory_unit_top_genes-Unnamed_1549
Caption: to various clusters using well-established sets of marker genes (Fig. 3c and Supplementary Data **1**)  Supplementary Data 1

Genes (44): CRYAB, LGI4, SERPING1, ZNF333, TMC2, RAMP2, UNKL, MYH10, EVPLL, SMC2, CLUL1, FAHD2A, PCP4L1, ZNF780B, FGFR3, SPTBN5, GNG2, CCN2, ERVFRD-1, ITGBL1, CSF3, HTRA3, TLX2, ISG15, ALKAL1, MYC, HYAL3, PC, AKR1B1, FTO, KLF4, FGFBP2, KRT5, ITGA8, TMEM47, C12orf43, PRDM6, CLEC5A, ANKRD35, KCNMB3, MRO, MCM5, PGS1, HDC
Column: 41392_2023_1511_MOESM2_ESM.xlsx-E6b_Regulatory_unit_top_genes-Unnamed_1550
Caption: to various clusters using well-established sets of marker genes (Fig. 3c and Supplementary Data **1**)  Supplementary Data 1

Genes (37): NUP35, ZNF454, GLYATL2, SEC14L3, NUFIP1, KCNAB1, GZMH, TNNT3, ARHGEF26, GEMIN8, LGALS2, KCNK7, ERCC2, NUDT10, MRC1, MTHFD2, GTF2F2, DHRS7B, REEP2, WDR59, CDH12, GALNT16, AVIL, ZNF208, ADORA1, RHCE, ELOVL4, NTF4, DUOXA2, HLX, KEL, ABCA9, RNF187, GATA2, SDK2, UTS2, BNC2
Column: 41392_2023_1511_MOESM2_ESM.xlsx-E6b_Regulatory_unit_top_genes-Unnamed_1551
Caption: to various clusters using well-established sets of marker genes (Fig. 3c and Supplementary Data **1**)  Supplementary Data 1

Genes (39): FBLIM1, MBP, CNNM3, GPATCH1, REEP6, NMRAL1, EPB41, ADGRE1, CHRNA7, EAF1, CSMD1, CAMTA2, ZNF324B, CD160, TXNRD2, PC, NAF1, ZNF304, PTPN2, IGIP, PRPF39, TKFC, HIC2, NBAS, RARRES1, NEB, ZNF672, IGFBP5, ITPRIP, HERC4, CCDC86, DISC1, ERVW-1, EXO5, KLHL22, FAM110A, TEDC2, MOCS3, UTY
Column: 41392_2023_1511_MOESM2_ESM.xlsx-E6b_Regulatory_unit_top_genes-Unnamed_1552
Caption: to various clusters using well-established sets of marker genes (Fig. 3c and Supplementary Data **1**)  Supplementary Data 1

Paper: PMC10256976 (part 29 of 42)
